Gene lists read by software from the paper's tables and supplementary files (Rummagene). Names were converted to human gene symbols, whatever the organism studied; row order is not kept.

Genes (12): DDIT4, EPAS1, GPT2, GPX2, HMGB1, MAPK3, PRDX1, PSAT1, RB1, SLC7A5, TFR2, TRIB3
Column: fonc-12-1033044.nxml--Gene_name
Caption: According to the colon cancer Cox regression test ( **Table 2**)  Name and P-value ranking of the 25 genes that intersect with PPI, WGCNA and ferroptosis genesASNSGDF15AURKASLC3A2SLC1A4RRM2STMN1TXNIPSCDWIPI1CXCL2SESN2

Genes (12): ASNS, AURKA, CXCL2, GDF15, RRM2, SCD, SESN2, SLC1A4, SLC3A2, STMN1, TXNIP, WIPI1
Column: fonc-12-1033044.nxml--Gene_name_1

Paper: PMC9619366
